Paper: PMC11081171
Gene lists read by software from the paper's tables and supplementary files (Rummagene). Names were converted to human gene symbols, whatever the organism studied; row order is not kept.

Column: ad-15-3-1204.nxml-Table_1-Gene
Genes (5): PINK1 PARK7 TMEM230 SYNJ1 LRRK2
